Paper: PMC7666152
Gene lists read by software from the paper's tables and supplementary files (Rummagene). Names were converted to human gene symbols, whatever the organism studied; row order is not kept.

Column: 42003_2020_1411_MOESM10_ESM.xlsx-RV-Responsive_DEG-DAC_pairs_in-Supplemental_Data_7_RV-Responsive_Areas_of_Open_Chromatin_and_Genes_Expression_in_Controls_Pairs_Defined_by_pcHi-C
Caption: responses and 2458 RV-induced chromatin responses in BECs from controls. This revealed 189 regions (**7**)  Supplementary Data 7
Genes (169): ABCA5, ABCF2, ABHD5, ABHD6, ADRM1, AEBP2, AGL, AMIGO2, AMOTL2, ANXA11, ARHGDIA, ARID5A, BCAR1, BCAR3, BLOC1S6, C12orf43, C1QBP, C22orf39, CAT, CBX5, CCN1, CCND3, CD274, CDC42EP2, CDK9, CDKN2D, CEP68, CHRNB1, CLCF1, CMKLR2, CXCL16, CYP1B1, CYTH2, DAPP1, DBT, DCLRE1C, DNAJA1, DNPEP, EBNA1BP2, EHD1, EIF3G, EIF3L, ELMOD2, EPHX1, EPOR, ERO1A, FAM117A, FAM168A, FBXO6, GALNT5, GBP4, GET1, GNAS, GNPDA1, GPER1, GTSE1, H2AZ1, HERC5, HERC6, HMOX2, HPCAL1, ICAM1, IFIT1, IFNGR1, IL15RA, IL1A, INIP, IRAG2, IRF7, ISG15, ITPRIPL1, KAT7, KLHDC2, LYPD3, MAP3K8, MARCKSL1, MIIP, MX2, N4BP1, NAPA, NDEL1, NFKB2, NHERF2, NIP7, NPL, NSFL1C, NT5C3A, NUB1, OAS1, OAS3, OCLN, OLFML2A, OTUD4, OVOL1, PATL2, PCDH1, PCGF5, PFN2, PGAM1, PIK3AP1, PLAUR, PLEKHS1, PMAIP1, POLR3D, POU2F3, PPCDC, PPID, PPM1K, PPP1R18, PPP2R5B, PRKCQ, PRSS27, PSD3, PSMB8, PSMF1, RAB8B, RAC2, RAD17, RASSF1, RELB, RHOBTB3, RIPK4, RNF139, RNF144A, RNF149, RNF213, RRP9, RTKN2, RUSC1, SAV1, SERTAD1, SESN1, SHOC1, SIRT2, SLC15A3, SLC25A25, SLC25A28, SLC25A42, SLX9, SP140L, SPHK1, SPINT2, SQOR, STARD3, STUB1, SUFU, TAGAP, TENT5A, TFAP2A, THEMIS2, TICAM1, TLCD1, TLR2, TM7SF2, TMEM92, TMTC3, TOR1A, TP73, TRIM69, TUBA1C, TUBB, TUBB2A, TXNDC16, UBXN2A, WDR74, ZBED5, ZCCHC2, ZMYND15, ZNF227

Column: 42003_2020_1411_MOESM11_ESM.xlsx-Data8--GWAS_genes_in_Cases-Supplementary_Data_8_RV-Response_in_Cases_and_Controls_Across_Asthma_Genes_Defined_by_GWAS_Pividori_2019
Caption: loci, of which 294 genes were expressed in BECs in our study (Supplementary Data **8**)  Supplementary Data 8
Genes (268): ABCF1, ACAD10, ACADS, AFF4, AGPAT1, ALDH2, ANXA9, AP5B1, APOM, ARNT, ARRDC1, ATAT1, ATF6B, ATXN2, B3GALT4, BAG6, BCL9L, BLTP1, BNIPL, BRAP, BRD10, BRD2, C1orf56, C2CD4D, C6orf136, C6orf47, CACNB1, CAMK4, CASC3, CCHCR1, CDC42SE1, CDC6, CDK12, CDK2, CERS2, CFB, CGN, CLEC16A, CLIC1, CRCT1, CRNN, CSF2, CSF3, CSNK2B, CTSK, CUTA, CYLD, D2HGDH, DAXX, DDAH2, DDR1, DDX39B, DDX6, DHX16, DXO, EHMT2, EMSY, ERBB2, ERBB3, ERMP1, ERP29, FADS2, FADS3, FAM114A1, FBXL20, FKBPL, FLG, FLOT1, GABPB2, GHDC, GLB1, GLDC, GNL1, GPANK1, GPR183, GPSM3, GRB7, GSDMB, HDAC7, HECTD4, HLA-B, HLA-C, HLA-DMA, HLA-DMB, HLA-DOB, HLA-DPA1, HLA-DPB1, HLA-DQA1, HLA-DQB1, HLA-DRA, HLA-DRB1, HLA-DRB5, HLA-E, HMSD, HSD17B8, HSPA1A, HSPA1B, HSPA1L, IER3, IGFBP4, IKZF4, IL18R1, IL1R1, IL33, IL33R, IL36R, IL4R, IL6, IRF1, ITGB8, IVL, JAZF1, KIF3A, KIFC1, KRT24, LCE1C, LPP, LRP1, LRRC32, LSM2, LTB, LY6G5C, LY6G6C, LYSMD1, MAPKAPK5, MDC1, MED1, MED24, MICA, MICB, MIEN1, MINDY1, MLEC, MLLT11, MRPL9, MRPS18B, MSL1, MUC21, NAA25, NAB2, NELFE, NEMP1, NEU1, NFKBIL1, NOD2, NOTCH4, NR1D1, NRM, ORMDL3, OTULIN, OTULINL, OVOL1, P4HA2, PBX2, PDLIM4, PFDN6, PGAP3, PHF1, PIP5K1A, PMEL, POU5F1, PPP1R10, PPP1R18, PPT2, PRKCQ, PRR3, PRRC2A, PRUNE1, PSMB8, PSMB9, PSMD3, PSORS1C1, PTPN11, RAB5B, RAD50, RAD51B, RANBP6, RAPGEFL1, RARA, RDH16, RGL2, RIC1, RING1, RNF5, RORA, RORC, RPL19, RPL6, RPS18, RPS26, RPTN, RUNX1, RXRB, S100A10, S100A11, SBNO2, SCNM1, SEMA6C, SERPINB10, SERPINB2, SERPINB7, SETDB1, SH2B3, SHROOM1, SKIC2, SLC22A4, SLC22A5, SLC25A46, SLC39A7, SLC44A4, SLC9A2, SMAD3, SMARCE1, SNX27, SPPL3, SPRR1A, SPRR1B, SPRR2A, SPRR2D, SPRR2E, SPRR2F, SPRR3, STARD3, STAT5B, STAT6, SUOX, TAP1, TAP2, TAPBP, TCF19, TCHH, TDRKH, THAP12, THEM4, THEM5, THRA, TLR1, TLR6, TM9SF2, TMEM116, TNF, TNFRSF11A, TNS4, TOP2A, TRAFD1, TRIM26, TRIM31, TRIM39, TSLP, TSPAN8, TUBB, TUFT1, UBAC2, UHRF2, UNC119B, UQCRQ, VARS1, VARS2, VPS52, VPS72, VWA7, WDR36, WDR46, WHR1, WIPF2, ZBTB22, ZBTB39, ZNF652
